Source: Rummagene, which extracts columns of genes from supplementary tables. Genes are given as human symbols even where the study used another organism, and not in the table's order.

Genes (254): ACAP3, ACOT7, ADGRB2, ADISSP, AHCY, AHDC1, AHSA1, ALDOA, ALG3, APRT, ARHGDIA, ARRDC3, ATAD3A, ATAD3B, ATN1, ATP13A1, ATP6V0C, AURKAIP1, B4GALT1, B4GALT5, B4GAT1, BOLA2, BOP1, BST2, C1QBP, CA8, CACNB3, CALR, CAMSAP3, CAPN15, CASKIN2, CBFA2T3, CBX6, CCDC85B, CCDC86, CCNJL, CD320, CDK2AP2, CGN, CHI3L2, CHMP6, CHORDC1, CHRNA3, CISD3, CLUH, COASY, CPNE7, CTDSPL, DHCR24, DHCR7, DHX34, DHX37, DLX2, DNAJA1, DNAJB1, DOHH, DPP7, DTX1, DUSP5, DVL1, EBP, EGR2, EHD4, ENDOD1, ENTREP3, EPN1, FAAP100, FAM174C, FAM53B, FARSA, FASN, FBLN2, FGFR4, FKBP11, FKBP2, FKBP4, GADD45GIP1, GAMT, GAS2L1, GATA2, GNA15, GPC1, GPR17, GPX1, GRWD1, HMGA1, HSF1, HSP90AA1, HSP90AB1, HSPA1B, HSPA5, HSPBP1, HSPD1, HSPE1, HSPH1, IFI6, IFRD2, IGHMBP2, IGLL1, IL7R, IL9R, IMPDH1, INF2, INO80B, IPO4, JMJD4, JMJD6, JMJD8, JUN, JUNB, JUND, KANK2, KAT2A, KIF26A, KLF16, KTI12, LAMP3, LDLR, LIMS2, LPCAT1, LRFN1, LRFN3, LRP4, LRRC45, LSS, LY6E, MAGED4, MANF, MCL1, METTL26, MMP15, MOCS1, MPDU1, MRPL12, MRPL4, MRPS34, MTFP1, MTSS2, MVD, MYADM, MYBBP1A, NAPRT, NAXE, NCLN, NECTIN1, NELFA, NFIL3, NFKB2, NHSL3, NKD2, NKX3-1, NME1, NME4, NOC4L, NOP56, NOTCH3, NPRL3, NR6A1, NT5DC2, NTHL1, NUMBL, OXTR, P3H3, PARD6A, PCDH9, PGAM5, PIM2, PIM3, PLCB3, PLOD1, PML, POLR2A, POR, PRAG1, PRAME, PRDX1, PRR5, PTCD1, PTDSS2, PTPRS, PUDP, PUSL1, PWP2, PWWP3A, RABGGTB, RCC1, RECQL4, RFX1, RGCC, RGS2, RHPN1, RNH1, RORC, RPUSD1, RRP12, RRP9, SAMD1, SCRIB, SDF2L1, SLC12A7, SLC19A1, SLC25A1, SLC25A10, SLC25A22, SLC27A4, SLC29A1, SLC33A2, SLC38A5, SLC43A2, SLC52A2, SLC66A2, SLCO4A1, SPR, SPRY1, SPRY2, SRM, SSBP4, STRA6, SUPT5H, SYNGR2, TBL2, TBL3, TEAD4, TECR, TEX19, TMCC2, TMEM132A, TMEM147, TMEM161A, TMEM201, TNFRSF21, TNFRSF4, TOB1, TONSL, TPST2, TRAPPC5, TRMT2A, TRMT61A, TSPYL2, TSSC4, TTLL12, TUBA1C, TUBB4B, UBALD1, WASF1, WDR18, WDR77, YDJC, YRDC, ZDHHC8, ZFP36L2, ZNF584, ZNF593, ZNF628
Column: 41419_2022_5377_MOESM16_ESM.xlsx-Table_1-Table_S5_Total_Transcript_levels_of_T-ALLs_in_different_niche
Caption: co-cultured with primary murine MSCs from different origins were shown in Tables S4 and S**5**  supplemental table 5

Genes (143): ADAMTS1, ADD3, ADM2, AFF2, ALG10B, ANKRD44, ARK2C, ARPP21, ARSG, ATP8A2, CARF, CASP8, CCDC39, CCNG2, CCPG1, CD84, CD96, CLK1, CREBRF, DENND1B, DMAC2L, DOCK11, EOMES, EPAS1, EPHA3, EPM2A, EPM2AIP1, ERN1, EVI2B, FBXO32, FBXO48, FNIP1, GCNT4, GIMAP7, GTF2IRD2B, GVQW3, HPGD, ICA1L, INTS6L, IPCEF1, IRAG2, ITGA1, ITGA4, JRKL, KCNA3, KCTD7, KHDC4, KLHL24, KLKB1, LIG4, LPAR6, LY9, MIA2, MRE11, MTCP1, MTO1, MX2, NAPEPLD, NHLRC2, NHLRC3, NLRP1, NR1D2, NTNG2, PARP8, PAX6, PPP1R3B, PURB, PYROXD1, RAB27A, RAB37, RBL1, RCBTB2, RNPC3, RORA, RPS6KA2, RUNX2, SEC31B, SEPSECS, SERPINE2, SH2D1A, SH3BP5, SHISA2, SKIL, SLFN5, SMURF2, SNX24, SOX5, SPATA31H1, SPIN4, ST3GAL1, ST8SIA4, STARD5, TAF7, THAP6, THAP9, TLN2, TRAT1, TRIM13, TRIM66, TSPOAP1, TTC14, TUBE1, UBE2Q2, UNC50, UTRN, WDR11, WDR5B, YPEL1, ZBED11, ZBED6, ZBTB26, ZBTB37, ZC3H6, ZFC3H1, ZFP14, ZFP30, ZFP62, ZMAT1, ZNF12, ZNF181, ZNF184, ZNF254, ZNF260, ZNF28, ZNF287, ZNF302, ZNF33A, ZNF33B, ZNF345, ZNF382, ZNF397, ZNF420, ZNF431, ZNF529, ZNF550, ZNF566, ZNF567, ZNF594, ZNF627, ZNF641, ZNF736, ZNF84, ZNF891
Column: 41419_2022_5377_MOESM16_ESM.xlsx-Table_1-Unnamed_5
Caption: co-cultured with primary murine MSCs from different origins were shown in Tables S4 and S**5**  supplemental table 5

Paper: PMC9636388
